Paper: PMC8640490
Source: Rummagene, which extracts columns of genes from supplementary tables. Genes are given as human symbols even where the study used another organism, and not in the table's order.

Column: Table_2.xlsx-Sheet1-Gene_Name
Caption: Click here for additional data file
Genes (1305): A4GALT, ABCA6, ABCC3, ABCG1, ABHD13, ABHD16A, ABHD2, ABI1, ABLIM3, ABTB2, ACHE, ACKR1, ACKR3, ACOT1, ACOT2, ACP2, ACSL3, ACSL5, ACTN2, ACTR10, ACTR3, ACTRT3, ADAM17, ADAM8, ADAP1, ADAR, ADGRL2, ADM2, ADORA2A, ADPRH, ADPRM, ADPRS, ADRB2, AFF3, AFTPH, AGO3, AGTRAP, AIFM2, AKAP3, AKAP7, AKIP1, ALOXE3, ALS2CL, ANAPC10, ANGPTL1, ANGPTL4, ANKEF1, ANKFY1, ANKIB1, ANKRD33B, ANKRD45, ANKRD49, ANO5, ANO9, ANXA4, ANXA7, AOX1, APLF, APOBEC3D, APOBEC3F, APOBEC3G, APOL1, APOL2, APOL3, APOL6, AQP3, AREG, ARFGAP3, ARHGAP12, ARHGAP25, ARHGAP26, ARHGEF3, ARHGEF40, ARID5A, ARL8B, ARL9, ARLN, ARMC8, ARMCX1, ARPC5, ARRDC1, ARRDC2, ARRDC3, ARSJ, ART3, ART4, ASAH2B, ASNS, ASPHD2, ASS1, ATAD1, ATF2, ATF3, ATF5, ATG12, ATG3, ATP10A, ATP13A3, ATP6V0E1, ATP6V1B2, ATP6V1D, ATP6V1E1, ATXN7L1, AZI2, B2M, B3GALNT1, B3GALT4, B3GNT2, B3GNT5, B3GNT7, B3GNT8, B4GALT1, B4GALT4, B4GALT5, BACH1, BAG1, BAK1, BATF2, BATF3, BBC3, BBIP1, BBS12, BCAP29, BCAS2, BCL2A1, BCL2L13, BCL6, BCL6B, BDKRB2, BEST1, BID, BIRC2, BIRC3, BLTP3A, BLVRA, BLZF1, BMAL2, BRI3, BRIP1, BST2, BTC, BTG3, BTN2A1, BTN2A2, BTN3A1, BTN3A2, BTN3A3, C11orf68, C11orf96, C14orf119, C17orf67, C19orf12, C1GALT1C1, C1QTNF1, C1R, C1RL, C1S, C1orf54, C2, C21orf91, C2CD4B, C2orf42, C3, C3AR1, C3orf38, C3orf52, C4orf33, C5orf15, C6orf89, C8orf48, C9orf72, CA8, CAB39, CABP4, CACNA2D4, CALCOCO2, CALHM5, CALHM6, CALM2, CAMK2D, CAPN3, CARD16, CASP1, CASP10, CASP4, CASP7, CASP8, CASZ1, CBLN2, CBLN3, CBR3, CCDC184, CCDC28A, CCDC69, CCIN, CCL2, CCL20, CCL3L1, CCL3L3, CCL4L1, CCL5, CCL7, CCL8, CCND3, CCR10, CCRL2, CD164, CD274, CD38, CD40, CD44, CD47, CD58, CD68, CD74, CD79B, CD82, CD83, CD9, CDC14A, CDC42EP2, CDC73, CDH11, CDK6, CDKL1, CDKN2A, CDKN2B, CDV3, CEACAM1, CEBPB, CEBPD, CEP57L1, CFAP161, CFB, CFLAR, CGAS, CHAC1, CHEK2, CHIC2, CHMP5, CHRNB1, CIAO2B, CIMAP1B, CIRSR, CISD1, CITED4, CLCF1, CLDN1, CLDN14, CLEC1A, CLEC2D, CLIC1, CLIC2, CMAS, CMPK2, CMTR1, CNDP2, CNKSR3, CNP, CNTNAP1, COL16A1, COL8A1, COMMD5, COPS8, COQ10B, COX17, COX7B, COXFA4L3, CPAMD8, CPEB2, CPEB3, CPEB4, CPED1, CPNE8, CPPED1, CR1L, CREB3, CREBRF, CSF1, CSF2, CSF2RB, CSF3, CSRNP1, CTHRC1, CTNNBL1, CTSK, CTSL, CTSO, CTSS, CUL4A, CX3CL1, CXCL1, CXCL10, CXCL11, CXCL16, CXCL2, CXCL3, CXCL5, CXCL6, CXCL8, CXorf38, CYB561D2, CYB5A, CYB5R2, CYB5R4, CYBA, CYBRD1, CYLD, CYP20A1, CYP2J2, CYP4V2, CYSTM1, CYTH1, DCUN1D1, DCUN1D3, DCUN1D5, DDIT3, DDX60, DDX60L, DECR1, DENND2D, DENND5A, DERL2, DESI1, DGKG, DHRS1, DHRS9, DHRSX, DHX58, DLL1, DMD, DNAJA1, DNAJB5, DNAJB9, DNAJC1, DNAJC27, DNER, DNPEP, DORIP1, DPH3, DRAM1, DRAM2, DRAP1, DSE, DSP, DTX3L, DTX4, DUSP16, DUSP5, DYNLT1, EBI3, EFNB1, EHD1, EID3, EIF1B, EIF2AK2, ELF1, ELL2, ELOVL7, EMC7, EML2, EMP3, ENKUR, ENY2, EOLA1, EPSTI1, ERAP1, ERAP2, ERLEC1, ERO1B, ERP44, ETS1, ETS2, ETV7, EXTL2, F2RL1, F2RL3, FAM135A, FAM177A1, FAM47E, FAS, FASTKD2, FBXO6, FBXO8, FCGR2A, FEM1C, FERMT3, FGF2, FGF5, FICD, FKBP1B, FKBP5, FLT3LG, FLVCR2, FMNL1, FMR1, FNDC3A, FOXO3, FRMD6, FRS2, FSD1L, FST, FSTL3, FTH1, FUNDC1, FUT4, FUT5, FXYD2, FXYD6, FYTTD1, FZD5, FZD6, G0S2, GALNT12, GALNT15, GALNT4, GANC, GAREM1, GBP1, GBP2, GBP3, GBP4, GBP5, GCA, GCH1, GCKR, GCNT4, GDAP1, GDAP2, GFPT2, GGACT, GHDC, GHITM, GIMAP2, GIMAP5, GIMAP6, GIN1, GJA1, GK, GLDC, GLIPR1, GLRX, GLRX2, GMPR, GNA13, GNB4, GNG5, GNGT2, GOLM1, GORAB, GPBP1, GPR137, GPR180, GPR68, GPRC5B, GPSM3, GRAMD2B, GRB10, GRINA, GRPEL2, GSAP, GSDMD, GSTK1, GSTO1, GTF2B, GTF2H2, GTF2IRD2, GTPBP1, GTPBP2, H1-0, H2AC18, H2AC19, H2AC6, H2BC12, H2BC21, H3-3B, H4C14, HAPLN3, HAS3, HAX1, HCCS, HDAC9, HDX, HERC5, HERC6, HERPUD1, HES4, HEXD, HGF, HIF1A, HINT3, HIVEP2, HLA-A, HLA-B, HLA-E, HLA-F, HMGN4, HMOX1, HOMER1, HOXD8, HPSE, HRH1, HSBP1, HSCB, HSD11B1, HSH2D, HSPA12B, HSPB8, HTATIP2, ICAM1, ICOSLG, IDO1, IER5, IFI16, IFI27, IFI27L1, IFI27L2, IFI30, IFI35, IFI44, IFI44L, IFI6, IFIH1, IFIT1, IFIT2, IFIT3, IFIT5, IFITM1, IFITM2, IFITM3, IFNE, IFNGR1, IFNGR2, IFT25, IGFBP6, IGSF8, IKBKE, IL10RB, IL12A, IL15, IL15RA, IL18BP, IL18R1, IL1A, IL1B, IL1R1, IL2RG, IL32, IL33R, IL34, IL3RA, IL4I1, IL6, IL7, IL7R, IMPA1, IMPG2, INTS12, IQCK, IQSEC2, IRAK2, IRAK3, IRF1, IRF2, IRF7, IRF9, ISG15, ISG20, ITGB8, ITM2B, JADE2, JAK2, JAK3, JDP2, JUNB, KANK3, KCNS3, KCNT2, KCTD11, KCTD14, KDM6A, KDM7A, KICS2, KIF17, KIN, KLF10, KLF3, KLF4, KLF6, KLHL28, KLK10, KLRD1, KPNA5, KYNU, LACC1, LACTB, LAMB3, LAMP3, LAMTOR3, LAP3, LAPTM4A, LARP6, LCN2, LGALS3, LGALS3BP, LGALS8, LGALS9, LGMN, LHFPL6, LIFR, LIG4, LIMD2, LIPA, LIPG, LITAF, LMBR1L, LNPEP, LPXN, LRCH2, LRG1, LRIF1, LRIG3, LRRC1, LSM1, LST1, LTB, LURAP1L, LY6E, LY75, LY96, LYPD6, LYSMD2, MAD2L1BP, MAMDC2, MAP3K8, MAP4K3, MAPK6, MASTL, MAX, MCF2L2, MCL1, MCUB, MDGA1, MEAK7, MED7, MEI1, MFSD12, MFSD2A, MFSD6, MFSD8, MIER1, MINDY3, MITD1, MLKL, MLYCD, MMAA, MOB1A, MOB3C, MOBP, MOCOS, MORC3, MOSMO, MOV10, MR1, MRPL27, MRPS18C, MSC, MSX1, MT1M, MT2A, MTERF1, MTF1, MTHFD2, MTMR11, MTMR7, MUC1, MUC4, MVP, MX1, MX2, MYD88, MYEOV, MYL12A, MYL12B, MYLK, N4BP1, N4BP2L1, NABP1, NAGK, NAMPT, NAPA, NAPG, NAT1, NBN, NCEH1, NCF2, NCK1, NCOA3, NCOA7, NDFIP1, NDST2, NDUFA1, NDUFA9, NDUFS4, NDUFV2, NECAP1, NECAP2, NECTIN2, NEDD1, NEMP1, NFE2L1, NFE2L3, NFKB1, NFKB2, NFKBIA, NFKBIE, NFKBIZ, NHERF2, NIBAN1, NINJ1, NIPSNAP3A, NKAIN1, NKAPL, NKX3-1, NLRC5, NMI, NMNAT2, NNMT, NOCT, NOD2, NR3C1, NRCAM, NRIP1, NSUN5, NT5C2, NT5C3A, NT5E, NUAK2, NUB1, NUCB2, NUDCD1, NXT2, OAF, OAS1, OAS2, OAS3, OASL, OAZ3, ODF2L, OGFRL1, OLFML3, OPTN, ORC4, OSER1, OSMR, OTUD4, P2RX4, P2RX7, P2RY6, P4HA2, PABIR3, PANX1, PARP10, PARP11, PARP12, PARP14, PARP8, PARP9, PATL1, PCDH1, PCDH17, PCGF5, PCID2, PCK2, PDCD10, PDCD1LG2, PDGFRA, PDGFRL, PDLIM4, PDP1, PDXK, PDZD2, PDZK1IP1, PELI1, PELO, PEX11B, PEX12, PEX2, PGAM1, PHF11, PHYKPL, PI16, PI3, PI4K2B, PIGB, PIGV, PIP4K2C, PITX2, PKIG, PLA1A, PLA2G4A, PLA2G4C, PLAAT4, PLAT, PLAUR, PLCG2, PLEK2, PLEKHA2, PLEKHA4, PLEKHF1, PLEKHN1, PLEKHO2, PLK3, PLLP, PLOD2, PLPP1, PLPP3, PLS3, PLSCR1, PMAIP1, PML, PMP22, PNP, PNPLA8, PNPT1, PNRC1, PODXL, POLK, POMP, POPDC1, POU2F2, PPA1, PPIC, PPM1J, PPM1K, PPP3CC, PRDM8, PRELID1, PRICKLE3, PRR13, PRR16, PRRG4, PRSS23, PSEN1, PSEN2, PSMA2, PSMA3, PSMA4, PSMA5, PSMA6, PSMB1, PSMB10, PSMB7, PSMB8, PSMB9, PSMC6, PSME1, PSME2, PSTPIP2, PTAFR, PTCD2, PTGIR, PTGS2, PTK2B, PTPN2, PTPRA, PTPRJ, PTPRN2, PTPRR, PTX3, PXK, QNG1, QPCT, RAB10, RAB11A, RAB24, RAB29, RAB5IF, RAB8B, RAB9A, RABAC1, RABGEF1, RAD51B, RALA, RAPGEF5, RARRES1, RBCK1, RBKS, RBM48, RBM7, RBMS2, RBX1, RCAN1, RCSD1, RDH14, RELB, RELL2, RENBP, RET, RFLNA, RGMB, RGPD6, RGS17, RGS20, RGS7, RHBDD1, RHBDF2, RHBDL2, RHEB, RHEBL1, RHOB, RHOF, RICTOR, RIGI, RILP, RIN2, RIPK2, RIPK3, RNASEL, RNF114, RNF13, RNF145, RNF149, RNF170, RNF19B, RNF213, RPS6KC1, RRAD, RRAGC, RRAS2, RSAD2, RSPO3, RTL5, RTP4, RWDD2A, S100A11, S100A2, S100A3, S100P, S1PR1, S1PR2, S1PR3, SAMD9, SAMD9L, SAMHD1, SAMSN1, SAP18, SAR1A, SAT1, SCARB2, SCFD1, SCO2, SDC4, SDCBP, SDF2, SDSL, SEC11C, SEC23B, SEC61B, SEC61G, SECTM1, SELE, SELENOS, SELL, SEMA3A, SEMA3C, SEMA7A, SEPSECS, SERINC1, SERPINB1, SERPINB2, SERPINB8, SERPINE1, SERPING1, SERTAD1, SFR1, SFT2D1, SFT2D2, SH2D2A, SH3RF3, SHFL, SIAH2, SIDT2, SLC10A7, SLC11A2, SLC12A7, SLC15A3, SLC15A4, SLC16A4, SLC18B1, SLC22A4, SLC25A28, SLC25A37, SLC2A13, SLC2A6, SLC30A7, SLC31A2, SLC35A1, SLC35A5, SLC35F5, SLC35G2, SLC37A1, SLC37A3, SLC38A5, SLC38A9, SLC39A11, SLC39A14, SLC39A6, SLC41A2, SLC43A3, SLC49A3, SLC50A1, SLC52A2, SLC60A2, SLC6A9, SLC71A1, SLC7A2, SLC8B1, SLCO4A1, SLFN12, SLFN5, SLIT2, SMCO3, SMCR8, SMIM14, SMURF1, SNIP1, SNN, SNX11, SNX14, SNX2, SNX3, SNX6, SNX7, SOAT1, SOCS1, SOD2, SP100, SP110, SP140L, SP6, SPAG4, SPAG9, SPATA6L, SPATS2L, SPPL2A, SPRY2, SPSB1, SQOR, SQSTM1, SRGN, SSB, SSR3, SSTR2, ST3GAL1, STAMBPL1, STAP2, STARD10, STARD13, STARD4, STARD5, STAT1, STAT2, STAT5A, STAT6, STIMATE-MUSTN1, STING1, STOM, STOML1, STPG1, STX11, STX12, STX17, STX18, STX4, STXBP3, SUB1, SULT1A3, SUPT4H1, SUSD6, SWT1, SYNGR3, SYTL3, TAF1A, TAP1, TAP2, TAPBP, TAPBPL, TBC1D10A, TBK1, TBX19, TBXA2R, TCEAL9, TCIM, TCIRG1, TCP11L1, TDRD7, TEK, TENT2, TENT5A, TFEC, TFPI2, TGIF1, THAP3, THAP6, THEMIS2, THSD1, THTPA, TICAM1, TICAM2, TIFA, TINF2, TIPARP, TIPRL, TIRAP, TLCD1, TLDC2, TLE4, TLNRD1, TLR2, TLR3, TM6SF1, TM9SF2, TMBIM4, TMED5, TMED7, TMED7-TICAM2, TMEM102, TMEM106A, TMEM116, TMEM123, TMEM128, TMEM139, TMEM140, TMEM161B, TMEM165, TMEM170A, TMEM171, TMEM179B, TMEM182, TMEM208, TMEM216, TMEM217, TMEM219, TMEM229B, TMEM268, TMEM35B, TMEM50A, TMEM50B, TMEM54, TMEM60, TMEM62, TMEM63A, TMEM87A, TMEM87B, TMEM9B, TMTC1, TMX1, TNF, TNFAIP1, TNFAIP2, TNFAIP3, TNFAIP6, TNFAIP8, TNFRSF10A, TNFRSF11B, TNFRSF14, TNFRSF19, TNFRSF4, TNFRSF6B, TNFRSF9, TNFSF10, TNFSF13B, TNFSF18, TNIP1, TNIP2, TNIP3, TOM1L1, TOR1B, TPBG, TPK1, TRADD, TRAF1, TRAF3IP2, TRAF6, TRAFD1, TRAM1, TRANK1, TRAPPC13, TRAPPC3L, TRAPPC4, TREX1, TRIM14, TRIM21, TRIM22, TRIM25, TRIM26, TRIM34, TRIM36, TRIM38, TRIM5, TRIM69, TRIP4, TRMO, TRMT11, TRMT1L, TRNP1, TRNT1, TRPM4, TRPV2, TSG101, TSLIG2, TTC39A, TTC39B, TTC39C, TTC9C, TUT1, TUT7, TVP23B, TVP23C-CDRT4, TXN, TXNDC9, TXNIP, TXNL1, TYMP, TYW5, UBA7, UBD, UBE2B, UBE2D3, UBE2E1, UBE2E2, UBE2L6, UBE2W, UBE2Z, UBLCP1, UBOX5, UCHL3, UEVLD, UGCG, UNC13A, UNC50, UNC93B1, UPP1, UQCC4, USP15, USP18, VAMP5, VAMP8, VCAM1, VEGFC, VPS25, VPS29, VPS37A, WARS1, WDFY1, WDFY2, WDR45, WDR48, WDR5B, WDSUB1, WTAP, XAF1, XBP1, XPC, XRN1, YIPF1, YPEL5, ZBTB16, ZBTB42, ZBTB43, ZC3H12A, ZC3H12C, ZC3HAV1, ZFAND2A, ZFP36L1, ZFYVE26, ZMYND15, ZNF132, ZNF140, ZNF141, ZNF17, ZNF181, ZNF222, ZNF226, ZNF264, ZNF267, ZNF274, ZNF277, ZNF28, ZNF350, ZNF410, ZNF44, ZNF441, ZNF460, ZNF462, ZNF484, ZNF555, ZNF564, ZNF655, ZNF790, ZNF845, ZNFX1, ZSWIM3, ZUP1

Column: Table_4.xlsx-Sheet1-Gene_Name
Caption: Click here for additional data file
Genes (343): A4GALT, ABCG1, ACKR3, ADAP1, ALG10B, ANKRD55, AREG, ARHGAP42, ARL8B, ARRDC3, ATF7IP2, ATG101, ATP13A3, ATP2B1, B4GALT1, BCL2A1, BCL6, BCL6B, BDKRB2, BIRC2, BIRC3, BMPR1B, BOLA2B, C11orf96, C17orf107, C1orf54, C21orf91, C2CD4A, C2CD4B, C3orf52, CAB39, CALCRL, CAMK1D, CBFB, CBR3, CCDC126, CCDC68, CCDC85B, CCL2, CCL20, CCL3L3, CCL7, CCL8, CCR10, CD200, CD58, CD69, CD83, CDC14A, CDK6, CDKL5, CDKN2B, CEBPD, CERT1, CFLAR, CH25H, CHSY3, CHTF8, CITED4, CLDN14, CLEC2D, CNKSR3, COBLL1, COX7B, CPA3, CRPPA, CRY1, CSF1, CSF2, CSF2RB, CSF3, CTHRC1, CTSO, CTU1, CX3CL1, CXCL1, CXCL10, CXCL2, CXCL3, CXCL5, CXCL6, CXCL8, CYLD, DAAM1, DENND2D, DNAJB5, DNAJB9, DOK5, DSE, DUSP16, ELL2, ELN, ENTPD7, ESM1, ETS1, F3, FABP4, FAM91A1, FBXL13, FBXO32, FGFR3, FICD, FSD1L, FSTL3, GASK1B, GBP1, GBP2, GCH1, GFPT2, GJA1, GPR137C, GPR176, GPR37, GUCY1A1, GUCY1B1, H2AC19, H2BC21, HAS2, HAS3, HECTD2, HEMK2, HERPUD1, HGH1, HINT3, HIVEP2, HMBOX1, ICA1L, ICAM1, ICOSLG, IDI1, IER3, IFI27L1, IFNGR1, IL18R1, IL1A, IL1R1, IL33, IL4I1, IL6, IL7, IL7R, IQGAP2, IRAK2, IRF1, ISG20, ITGB8, JAG1, JAZF1, JUNB, KCNN2, KCTD11, KDM7A, KICS2, KITLG, KYNU, LARP6, LBH, LIF, LINS1, LIPG, LLGL2, LONRF1, LPAR6, LRG1, LRIG3, LST1, LTB, LURAP1L, LYPD6, MAFF, MAP3K8, MAP6D1, MATN2, MCTP1, MDFIC, MDM4, MEF2A, MFSD2A, MSC, MSX1, MTMR7, MTURN, MYCT1, NAB1, NAB2, NAMPT, NAPB, NAV3, NCOA7, NDRG1, NDUFB1, NFIL3, NFKB1, NFKB2, NFKBIA, NFKBIB, NFKBIE, NFKBIZ, NFYB, NIBAN1, NKX3-1, NNMT, NOCT, NOG, OAZ3, OFD1, OLFM2, OSGIN2, OVCA2, P2RY6, PABIR3, PDE5A, PDGFRA, PDLIM4, PELI1, PGBD2, PLA2G4A, PLEKHA1, PLPP3, PNPLA8, PRDM15, PRR16, PSTPIP2, PTGS2, PTHLH, PTPN7, PTPRS, PTX3, RAPGEF5, RASD1, RASGRF2, RASGRP3, RBKS, RBM24, RCAN1, RDX, REL, RELB, RGCC, RGS2, RHOBTB1, RIPK2, RND1, RNF145, RRAD, SAMD4A, SAT1, SAV1, SDC4, SDF2L1, SELE, SEMA3C, SEMA7A, SERPINA3, SERPINB2, SERPINB8, SHISA3, SLC11A2, SLC12A2, SLC2A6, SLC30A7, SLC31A2, SLC35G2, SLC67A2, SLC71A1, SLC7A11, SLC7A2, SLFN5, SMN1, SNX4, SOCS1, SOD2, SOX17, SPRY1, SQSTM1, SSH1, ST3GAL6, ST6GAL1, STX11, STX1A, SULT1C4, SYCE1L, TCIM, TIFA, TLCD5, TLNRD1, TLR2, TMEM150C, TMEM204, TMEM217, TMEM47, TMEM86A, TNFAIP1, TNFAIP2, TNFAIP3, TNFAIP6, TNFAIP8, TNFRSF11B, TNFRSF9, TNFSF18, TNIP3, TPGS1, TRAF1, TRAPPC3L, TRIB1, TXNIP, UBD, UBE2J1, UFSP1, UGCG, UQCC6, VCAM1, VEGFC, VPS37A, VPS37C, WTAP, YIPF5, ZBED8L, ZC3H12A, ZC3H12C, ZFP1, ZNF140, ZNF211, ZNF229, ZNF235, ZNF254, ZNF283, ZNF320, ZNF333, ZNF501, ZNF506, ZNF529, ZNF549, ZNF583, ZNF585A, ZNF597, ZNF670, ZNF697, ZNF721, ZNF8, ZNF845, ZNHIT2, ZSWIM4

Column: Table_1.xlsx-Sheet1-Gene_Name
Caption: revealing a total of 151 genes with differential expression (DEGs) ( Figure 1D and **Table S1**)  Click here for additional data file
Genes (146): ACP5, ALDH1L2, AQP1, ARHGAP42, ATF3, BDKRB2, BEX2, BEX5, BHLHE40, BOLA2, C14orf132, CHAC1, CHMP1B, CRYAB, CRYZ, CSF2, CSRNP1, CYP1B1, DBNDD1, DLL4, DMRTA1, DUSP5, EDA2R, EFNB2, EGR1, EGR2, EGR3, ENTREP1, EPDR1, ETV3, F3, FBN2, FBXO33, FGF12, FOS, FOSB, FXYD6, GATA3, GATA6, GEM, GGT1, GIMAP5, GLDC, GRIK5, GSTT1, GSTT2, HAPLN1, HBEGF, HEPH, HERC6, HES1, HEY1, HLA-DMA, HOXD1, HTRA3, ID2, IER3, IGSF3, IL18, IL1A, INSIG1, JDP2, JUNB, KCNAB1, KCNG1, KCNJ2, KCNK1, KIAA1217, KLF10, KLF4, KLF9, KLHL15, KRT7, LAMC2, LARGE1, LIMS3, MAFK, MAP3K8, MOAP1, MT-CYB, MT-ND1, MT-ND6, NAB2, NEK3, NOVA1, NR1D2, NR4A1, NR4A2, NR4A3, NRARP, PDE9A, PHGDH, PIM1, PLAAT3, PLAC8, PLVAP, PLXDC2, PNRC1, POSTN, PROM1, PTGS2, PTN, RBPMS2, REEP2, RHOU, RND1, RNF122, RPS28, RTKN2, SELE, SERF1A, SERPINB2, SERPINB9, SIK1, SLAIN1, SLC16A2, SLCO3A1, SMAD7, SNAI1, SNAI2, SNRPN, SPINK5, SPRY4, STK33, SULT1A3, SYBU, TCIM, TDRD9, TFAP2A, TIPARP, TMEM156, TMEM170B, TMEM200A, TSPAN15, TTC39C, TUBA8, VEGFA, ZC3H12C, ZFP36, ZFP62, ZNF365, ZNF415, ZNF48, ZNF487, ZNF503, ZNF697

Column: Table_1.xlsx-Sheet1-ensemblgid
Caption: revealing a total of 151 genes with differential expression (DEGs) ( Figure 1D and **Table S1**)  Click here for additional data file
Genes (143): ACP5, ALDH1L2, AQP1, ARHGAP42, ATF3, BDKRB2, BEX2, BEX5, BHLHE40, BOLA2, C14orf132, CHAC1, CHMP1B, CRYAB, CRYZ, CSF2, CSRNP1, CYP1B1, DBNDD1, DLL4, DMRTA1, DUSP5, EDA2R, EFNB2, EGR1, EGR2, EGR3, ENTREP1, EPDR1, ETV3, F3, FBN2, FBXO33, FGF12, FOS, FOSB, FXYD6, GATA3, GATA6, GEM, GGT1, GIMAP5, GLDC, GRIK5, GSTT2, HAPLN1, HBEGF, HEPH, HERC6, HES1, HEY1, HLA-DMA, HOXD1, HTRA3, ID2, IER3, IGSF3, IL18, IL1A, INSIG1, JDP2, JUNB, KCNAB1, KCNG1, KCNJ2, KCNK1, KIAA1217, KLF10, KLF4, KLF9, KLHL15, KRT7, LAMC2, LARGE1, LIMS3, MAFK, MAP3K8, MOAP1, NAB2, NEK3, NOVA1, NR1D2, NR4A1, NR4A2, NR4A3, NRARP, PDE9A, PHGDH, PIM1, PLAAT3, PLAC8, PLVAP, PLXDC2, PNRC1, POSTN, PROM1, PTGS2, PTN, RBPMS2, REEP2, RHOU, RND1, RNF122, RPS28, RTKN2, SELE, SERF1A, SERPINB2, SERPINB9, SIK1, SLAIN1, SLC16A2, SLCO3A1, SMAD7, SNAI1, SNAI2, SNRPN, SPINK5, SPRY4, STK33, SULT1A3, SYBU, TCIM, TDRD9, TFAP2A, TGIF2-RAB5IF, TIPARP, TMEM156, TMEM170B, TMEM200A, TSPAN15, TTC39C, TUBA8, VEGFA, ZC3H12C, ZFP36, ZFP62, ZNF365, ZNF415, ZNF48, ZNF487, ZNF503, ZNF697

Column: Table_3.xlsx-Table_S3-ensembl_ID
Caption: Click here for additional data file
Genes (396): A4GALT, AADAT, ABCA1, ABCC3, ABCC4, ABCC5, ACADSB, ACAT2, ACE, ACHE, ACO1, ACOT1, ACOT2, ACOT4, ACP2, ACP5, ACP6, ACSL3, ACSL5, ACYP2, ADCY7, ADCY9, AFMID, AGPAT5, AHCY, AK4, AK5, ALAD, ALAS1, ALDH1A1, ALDH1A3, ALDH1B1, ALDH1L2, ALDH3A2, ALDH4A1, ALDH7A1, ALG2, ALG5, AMPD3, AOX1, AQP1, ARSB, ASNS, ASRGL1, ASS1, ATP10A, ATP2B1, ATP5MG, ATP5PD, ATP6V0B, ATP6V0E1, ATP6V1B2, ATP6V1C1, ATP6V1D, ATP6V1E1, ATP6V1E2, ATP6V1F, B3GALNT1, B3GALT4, B3GNT2, B3GNT5, B3GNT7, B3GNT8, B4GALT1, B4GALT2, B4GALT5, B4GALT6, BCAT1, BCAT2, BDH1, BLVRA, BLVRB, BPNT1, C1GALT1, CA13, CA8, CAD, CBR3, CD36, CD38, CERK, CERT1, CH25H, CHCHD10, CHKA, CHST1, CHST3, CHSY3, CLYBL, CMAS, CMPK2, CNDP2, CNP, COMT, COMTD1, COX5B, COX6A1, COX7A1, COX7A2, COX7A2L, COX7B, COX7C, COX8A, COXFA4, CPT1A, CSAD, CSGALNACT1, CSGALNACT2, CUBN, CYB5D1, CYB5R2, CYBRD1, CYP1A1, CYP1B1, CYP2J2, CYP2S1, DCXR, DECR1, DGKD, DGKG, DHCR24, DHCR7, DHFR, DNAJC15, DNMT1, DNMT3B, DOLPP1, DPM1, DPM3, DTYMK, ECI2, ELOVL6, ENO2, ENTPD1, EPHX1, EXT1, EXT2, EXTL2, EXTL3, FADS1, FADS2, FASN, FCSK, FTH1, FUCA1, GALK1, GALM, GALNT10, GALNT11, GALNT12, GALNT2, GALNT4, GAMT, GANC, GBE1, GCAT, GCH1, GCNT1, GCNT2, GCNT4, GCSH, GFPT2, GGPS1, GK, GLCE, GLDC, GLRX, GLRX2, GMPPA, GMPR, GNPNAT1, GPAM, GPD2, GPX1, GSTK1, GUCY1A1, GUCY1B1, GUK1, H6PD, HADH, HAS2, HAS3, HIRIP3, HMOX1, HNMT, HS6ST1, HSD11B1, HSD17B2, IDH2, IDI1, IDO1, IMPA1, IMPA2, IMPDH1, IMPDH2, INPP4B, INPP5A, IPMK, ISYNA1, ITPKB, KHK, KMT5A, KYAT1, KYAT3, KYNU, LAP3, LIPA, LIPG, LOXL2, LTA4H, MANBA, MAOA, MBOAT2, ME2, MGAT1, MGAT2, MGAT5, MLYCD, MMAA, MTHFD2, MTHFD2L, MTHFS, MTR, MVD, MVK, NAGK, NAMPT, NDST2, NDUFA1, NDUFA11, NDUFA9, NDUFAF1, NDUFB1, NDUFB2, NDUFB3, NDUFB5, NDUFB7, NDUFB9, NDUFC1, NDUFC2, NDUFS4, NDUFV2, NIT2, NME2, NME4, NMNAT2, NNMT, NOS3, NT5C2, NT5E, NT5M, NUPR1, ODC1, OXSM, P4HA2, PAFAH1B3, PAICS, PANK1, PC, PCK2, PCYT2, PDE10A, PDE3A, PDE4D, PDE5A, PDE6D, PDE7A, PDE7B, PDXK, PDXP, PECR, PFAS, PFKFB2, PFKFB3, PFKFB4, PGAM1, PGP, PI4KA, PIGA, PIGB, PIGV, PIK3R2, PIK3R3, PIP4K2C, PLA2G4A, PLA2G4B, PLA2G6, PLCB2, PLCD3, PLCD4, PLCG2, PLCL1, PLOD2, PLPP1, PLPP3, PNP, PPA1, PPCDC, PPCS, PSAT1, PTDSS1, PTGIS, PTGR3, PTGS1, PTGS2, RBKS, RBP1, RDH14, RENBP, RPE, RRM1, RRM2, RWDD2A, SAT1, SCD, SCD5, SDHC, SDHD, SDSL, SEC11C, SEPHS1, SERPINA3, SGPP1, SGPP2, SHMT1, SLC11A2, SLC12A2, SLC12A7, SLC15A3, SLC15A4, SLC18A2, SLC19A1, SLC1A1, SLC1A3, SLC22A4, SLC22A5, SLC23A2, SLC25A1, SLC25A10, SLC25A15, SLC25A21, SLC25A6, SLC26A11, SLC27A1, SLC27A5, SLC2A13, SLC2A6, SLC30A1, SLC33A1, SLC35A1, SLC35D1, SLC35D2, SLC37A1, SLC38A2, SLC38A5, SLC46A1, SLC52A2, SLC5A3, SLC6A8, SLC6A9, SLC7A11, SLC7A2, SLC7A5, SLC9A8, SLCO4A1, SMPD4, SOAT1, SOD1, SPHK1, SRM, ST3GAL1, ST3GAL6, ST6GAL1, SULT1A1, SULT1A3, SUV39H1, TCIRG1, TFRC, TGDS, THTPA, TKT, TM7SF2, TPK1, TRDMT1, TXN, TXNRD2, TYMP, TYMS, UAP1L1, UEVLD, UGCG, UGP2, UPP1, UQCR11, UXS1, XYLB

Column: Table_3.xlsx-Table_S3-Associated_Gene_Name
Caption: Click here for additional data file
Genes (408): A4GALT, AADAT, ABCA1, ABCC3, ABCC4, ABCC5, ACACA, ACADSB, ACAT2, ACE, ACHE, ACO1, ACOT1, ACOT2, ACOT4, ACP2, ACP5, ACP6, ACSL3, ACSL5, ACYP2, ADCY7, ADCY9, AFMID, AGPAT5, AHCY, AK4, AK5, ALAD, ALAS1, ALDH1A1, ALDH1A3, ALDH1B1, ALDH1L2, ALDH3A2, ALDH4A1, ALDH7A1, ALG2, ALG5, AMPD3, AOX1, AQP1, ARSB, ASNS, ASRGL1, ASS1, ATP10A, ATP2B1, ATP5MG, ATP5PD, ATP6V0B, ATP6V0E1, ATP6V1B2, ATP6V1C1, ATP6V1D, ATP6V1E1, ATP6V1E2, ATP6V1F, B3GALNT1, B3GALT4, B3GNT2, B3GNT5, B3GNT7, B3GNT8, B4GALT1, B4GALT2, B4GALT5, B4GALT6, BCAT1, BCAT2, BDH1, BLVRA, BLVRB, BPNT1, C1GALT1, CA13, CA8, CAD, CBR3, CD36, CD38, CERK, CERT1, CH25H, CHCHD10, CHKA, CHST1, CHST3, CHSY3, CLYBL, CMAS, CMPK2, CNDP2, CNP, COMT, COMTD1, COX5B, COX6A1, COX7A1, COX7A2, COX7A2L, COX7B, COX7C, COX8A, COXFA4, CPT1A, CSAD, CSGALNACT1, CSGALNACT2, CUBN, CYB5D1, CYB5R2, CYBRD1, CYP1A1, CYP1B1, CYP2J2, CYP2S1, DCXR, DECR1, DGKD, DGKG, DHCR24, DHCR7, DHFR, DNAJC15, DNMT1, DNMT3B, DOLPP1, DPM1, DPM3, DTYMK, ECI2, ELOVL6, ENO2, ENTPD1, EPHX1, EXT1, EXT2, EXTL2, EXTL3, FADS1, FADS2, FASN, FCSK, FTH1, FUCA1, GALK1, GALM, GALNT10, GALNT11, GALNT12, GALNT2, GALNT4, GAMT, GANC, GBE1, GCAT, GCH1, GCNT1, GCNT2, GCNT4, GCSH, GFPT2, GGPS1, GK, GLCE, GLDC, GLRX, GLRX2, GMPPA, GMPR, GNPNAT1, GPAM, GPD2, GPX1, GSTK1, GUCY1A1, GUCY1B1, GUK1, H6PD, HADH, HAS2, HAS3, HIRIP3, HMOX1, HNMT, HS6ST1, HSD11B1, HSD17B2, IDH2, IDI1, IDO1, IMPA1, IMPA2, IMPDH1, IMPDH2, INPP4B, INPP5A, IPMK, ISYNA1, ITPKB, KHK, KMT5A, KYAT1, KYAT3, KYNU, LAP3, LIPA, LIPG, LOXL2, LTA4H, MANBA, MAOA, MBOAT2, ME2, MGAT1, MGAT2, MGAT5, MLYCD, MMAA, MT-ATP6, MT-CO1, MT-CO2, MT-CO3, MT-CYB, MT-ND1, MT-ND4, MT-ND4L, MT-ND5, MT-ND6, MTHFD2, MTHFD2L, MTHFS, MTR, MVD, MVK, NAGK, NAMPT, NDST2, NDUFA1, NDUFA11, NDUFA9, NDUFAF1, NDUFB1, NDUFB2, NDUFB3, NDUFB5, NDUFB7, NDUFB9, NDUFC1, NDUFC2, NDUFS4, NDUFV2, NIT2, NME1-NME2, NME4, NMNAT2, NNMT, NOS3, NT5C2, NT5E, NT5M, NUPR1, ODC1, OXSM, P4HA2, PAFAH1B3, PAICS, PANK1, PC, PCK2, PCYT2, PDE10A, PDE3A, PDE4D, PDE5A, PDE6D, PDE7A, PDE7B, PDXK, PDXP, PECR, PFAS, PFKFB2, PFKFB3, PFKFB4, PGAM1, PGP, PI4KA, PIGA, PIGB, PIGV, PIK3R2, PIK3R3, PIP4K2C, PLA2G4A, PLA2G4B, PLA2G6, PLCB2, PLCD3, PLCD4, PLCG2, PLCL1, PLOD2, PLPP1, PLPP3, PNP, PPA1, PPCDC, PPCS, PSAT1, PTDSS1, PTGIS, PTGR3, PTGS1, PTGS2, RBKS, RBP1, RDH14, RENBP, RPE, RRM1, RRM2, RWDD2A, SAT1, SCD, SCD5, SDHC, SDHD, SDSL, SEC11C, SEPHS1, SERPINA3, SGPP1, SGPP2, SHMT1, SLC11A2, SLC12A2, SLC12A7, SLC15A3, SLC15A4, SLC18A2, SLC19A1, SLC1A1, SLC1A3, SLC22A4, SLC22A5, SLC23A2, SLC25A1, SLC25A10, SLC25A15, SLC25A21, SLC25A6, SLC26A11, SLC27A1, SLC27A5, SLC2A13, SLC2A6, SLC30A1, SLC33A1, SLC35A1, SLC35D1, SLC35D2, SLC37A1, SLC38A2, SLC38A5, SLC46A1, SLC52A2, SLC5A3, SLC6A8, SLC6A9, SLC7A11, SLC7A2, SLC7A5, SLC9A8, SLCO4A1, SMPD4, SOAT1, SOD1, SOD2, SPHK1, SRM, ST3GAL1, ST3GAL6, ST6GAL1, SULT1A1, SULT1A3, SUV39H1, TCIRG1, TFRC, TGDS, THTPA, TKT, TM7SF2, TPK1, TRDMT1, TXN, TXNRD2, TYMP, TYMS, UAP1L1, UEVLD, UGCG, UGP2, UPP1, UQCR11, UXS1, XYLB

Column: Table_5.xlsx-Sheet1-Gene_Name
Caption: Click here for additional data file
Genes (237): A2M, A4GALT, ABCB1, ACKR3, ADAMTS1, ADAP1, APBB3, APLF, AREG, ARID5B, ARMCX2, ATF3, ATP2B1, B4GALT1, BCL2A1, BCL6, BCL6B, BDKRB2, BIRC3, BMP2, C11orf96, C17orf107, C1QTNF1, C1orf21, C2CD4A, C2CD4B, CAB39, CAMK1D, CBR3, CCL2, CCL20, CCL7, CCL8, CD200, CD69, CD83, CDK6, CEBPB, CEBPD, CEMIP, CEMIP2, CHSY3, CLEC2D, CNKSR3, CPA3, CREB5, CSF1, CSF2, CSF2RB, CSF3, CTHRC1, CX3CL1, CXCL1, CXCL12, CXCL2, CXCL3, CXCL5, CXCL6, CXCL8, CYLD, DACH1, DNAJC3, DSE, DTNA, DUSP16, DUSP5, EGR1, ELL2, ENTPD7, ERO1B, ETS1, EXT1, F3, FABP4, FBXO32, FGFR3, FICD, FOSL2, GBP2, GCH1, GPR137C, GPR176, GUCY1A1, GUCY1B1, H2BC21, HAS3, HERPUD1, HINT3, HIVEP2, HLA-E, HMCN1, HSPA1L, ICAM1, ICOSLG, IER3, IFNGR1, IL18R1, IL1A, IL1R1, IL32, IL3RA, IL4I1, IL6, IL6ST, IL7R, IRAK2, IRF1, ITGAV, ITGB8, JUNB, KAZALD1, KCNN2, KDM7A, KYNU, LIF, LRG1, LRRC4, LTB, LYPD6, MAFF, MALL, MAP3K7CL, MAP3K8, MATN2, MCTP1, MGP, MSC, MSX1, MTMR7, NBPF15, NCOA7, NEDD9, NFKB1, NFKB2, NFKBIA, NFKBIE, NFKBIZ, NKX3-1, NNMT, NOCT, NR4A1, NUAK2, NUDT17, OLFM2, PCDH10, PCDH17, PDE5A, PDGFD, PDLIM5, PLA2G4C, PLA2G6, PLPP3, PRKD1, PRR16, PSTPIP2, PTGS2, RAPGEF5, RASD1, RASGRF2, RASGRP3, RCAN1, RELB, RGCC, RHOB, RHOBTB3, RIPK2, RND1, RNF122, RNF145, RRAD, RSPO3, RSRP1, S100A3, SAMD4A, SAT1, SAV1, SDC4, SELE, SEMA6D, SEMA7A, SENP8, SERPINE1, SERPINE2, SGPP2, SLC11A2, SLC12A2, SLC26A11, SLC2A6, SLC31A2, SLC7A11, SLC7A2, SLFN5, SOCS1, SOD2, SOX17, SPAG9, SPRY4, SQSTM1, SSH1, ST3GAL6, ST6GAL1, SULF1, SULT1C4, SUSD6, TAGLN, TCIM, TIAM2, TIFA, TLR2, TMEM150C, TMEM217, TMTC1, TNFAIP1, TNFAIP2, TNFAIP3, TNFAIP6, TNFAIP8, TNFRSF11B, TNFRSF4, TNFRSF9, TNFSF15, TNIP1, TNIP3, TRAF1, TRIB1, TRNP1, UACA, UGCG, VCAM1, VEGFC, WTAP, ZC3H12A, ZC3H12C, ZFPM2, ZHX2, ZNF697, ZNF846
